Paper: PMC6311127
Source: Rummagene, which extracts columns of genes from supplementary tables. Genes are given as human symbols even where the study used another organism, and not in the table's order.

Column: v1.xml-Table_2-Gene
Genes (5): DSC2, DSG2, DSP, PKP2, TMEM43
